Paper: PMC8042281
Gene lists read by software from the paper's tables and supplementary files (Rummagene). Names were converted to human gene symbols, whatever the organism studied; row order is not kept.

Column: Table_1.xlsx-Table_1-Gene_Name
Caption: the modulation of the HMTs and HDMs involved in DDR, which are reported in **Supplementary Table 1**  Click here for additional data file
Genes (26): DOT1L EHMT1 EHMT2 EZH2 KDM1A KDM2A KDM2B KDM3A KDM4A KDM4B KDM4D KDM5A KDM5B KDM5C KDM6A KDM6B KMT5A KMT5B KMT5C PHF2 PRDM2 SETD2 SETDB1 SETMAR SUV39H1 SUV39H2

Column: Table_1.xlsx-Table_1-HGNC_Symbol
Caption: the modulation of the HMTs and HDMs involved in DDR, which are reported in **Supplementary Table 1**  Click here for additional data file
Genes (27): DOT1L EHMT1 EHMT2 EZH2 KDM1A KDM2A KDM2B KDM3A KDM4A KDM4B KDM4D KDM5A KDM5B KDM5C KDM6A KDM6B KMT5A KMT5B KMT5C NSD2 PHF2 PRDM2 SETD2 SETDB1 SETMAR SUV39H1 SUV39H2
